Paper: PMC514550
Gene lists read by software from the paper's tables and supplementary files (Rummagene). Names were converted to human gene symbols, whatever the organism studied; row order is not kept.

Column: 1471-2407-4-45.nxml--Genes
Caption: showing gains (79%) was greater than losses (66%). High-level amplifications and homozygous deletions constitute **2**  Most frequently lost clonesPSMB1KLF12MTMR6, NUPL1OR2A4PDK1BAI3
Genes (5): ADGRB3, KLF12, OR2A4, PDK1, PSMB1
